Paper: PMC7341888
Gene lists read by software from the paper's tables and supplementary files (Rummagene). Names were converted to human gene symbols, whatever the organism studied; row order is not kept.

Column: 41598_2020_Article_66630.nxml--Gene_Symbol
Caption: connectivity in the IPF-specific network, with the top 10 connected genes shown in Table **2**  Most Highly Connected IPF-Sepcific Hub Genes in SCODE AnalysisRAB22ASUSD6CDC20C1orf198SCARA3IGFBP3CCL2USP4METTL22NRIP3
Genes (10): C1orf198, CCL2, CDC20, IGFBP3, METTL22, NRIP3, RAB22A, SCARA3, SUSD6, USP4

Column: 41598_2020_66630_MOESM3_ESM.xls-Supplementary_Table_3-ensembl_gene_id
Caption: Supplementary Information 3
Genes (119): AKAP9, ANAPC11, APLP2, ARF4, ARLN, ATP5ME, ATP5MG, B2M, BEX3, C6orf62, CALM2, CALU, CAPZA1, CBX3, CD151, CD44, CDH2, CLTC, COL1A1, COPE, COX6A1, COX7A2L, CRIM1, CTNNB1, CYP3A7, DNAH10, DSEL, DYNLL1, EEA1, FAM114A1, GALNT6, GPX1, GUK1, H1-4, H3-3B, H3C11, HMGB1, HNRNPA2B1, HSPA8, IFITM1, ITGB1, KCNJ3, LAMB1, LOX, MAP1B, MARCKS, MMP11, MORF4L2, MTCH2, MYB, MYL12B, NACA2, NAP1L1, NDUFB3, NDUFV3, NEXN, NR1D2, OSTC, PAK1, PGRMC2, PHPT1, POMP, PPP1CB, PPP1R12A, PRPF40A, PSMB6, PTMA, RAP2B, RHOC, RIN2, RND3, RNF13, RPL10, RPL14, RPL21, RPL23A, RPL26, RPL27, RPL35A, RPL38, RPL39, RPL5, RPL7, RPL9, RPS13, RPS25, RPS3A, RPS5, RSL1D1, RTN4, SEC22B, SEC61G, SEL1L, SEM1, SIVA1, SLC38A2, SNRPG, SOX4, SPC24, SRP14, SRSF3, SUMO1, SUMO2, TGFBI, TGOLN2, THY1, TIMM10, TMA7, TPT1, TRA2A, TRIR, TSPYL1, UBC, VAPA, WTAP, XRCC5, YBX1, YPEL5, ZNF579

Column: 41598_2020_66630_MOESM3_ESM.xls-Supplementary_Table_3-hgnc_symbol
Caption: Supplementary Information 3
Genes (122): AKAP9, ANAPC11, APLP2, ARF4, ARLN, ATP5ME, ATP5MG, B2M, BEX3, C6orf62, CALM2, CALU, CAPZA1, CBX3, CD151, CD44, CDH2, CLTC, COL1A1, COPE, COX6A1, COX7A2L, CRIM1, CTNNB1, CYP3A7, DNAH10, DSEL, DYNLL1, EEA1, FAM114A1, GALNT6, GPX1, GUK1, H1-4, H3-3B, H3C11, H3C2, HMGB1, HNRNPA2B1, HSPA8, IFITM1, ITGB1, KCNJ3, LAMB1, LOX, MAP1B, MARCKS, MMP11, MORF4L2, MT-ND3, MT-ND5, MTCH2, MYB, MYL12B, NACA2, NAP1L1, NDUFB3, NDUFV3, NEXN, NR1D2, OSTC, PAK1, PGRMC2, PHPT1, POMP, PPP1CB, PPP1R12A, PRPF40A, PSMB6, PTMA, RAP2B, RHOC, RIN2, RND3, RNF13, RPL10, RPL14, RPL21, RPL23A, RPL26, RPL27, RPL35A, RPL38, RPL39, RPL5, RPL7, RPL9, RPS13, RPS25, RPS3A, RPS5, RSL1D1, RTN4, SEC22B, SEC61G, SEL1L, SEM1, SIVA1, SLC38A2, SNRPG, SOX4, SPC24, SRP14, SRSF3, SUMO1, SUMO2, TGFBI, TGOLN2, THY1, TIMM10, TMA7, TPT1, TRA2A, TRIR, TSPYL1, UBC, VAPA, WTAP, XRCC5, YBX1, YPEL5, ZNF579
